Source: Rummagene, which extracts columns of genes from supplementary tables. Genes are given as human symbols even where the study used another organism, and not in the table's order.

Genes (10): ACADS, PAH, MMACHC, SLC22A5, DUOX2, DUOXA2, ATP7B, SLC26A4, SLC25A13, GJB2
Column: medi-103-e41064.nxml-Table_2-Gene

Genes (130): MTRR, OTC, ACADVL, DLD, PCBD1, ASL, JAK3, BTD, GCDH, FOXP3, IDUA, NAGLU, SLC25A15, G6PD, ABCG8, TG, ALDOB, PAH, GAA, ETFDH, GJB2, IDS, GLDC, LMBRD1, PYGL, ABCB11, THRB, TPMT, GJB3, MLYCD, NPC2, MCCC2, IL2RG, TAT, HMGCL, ACAD8, VDR, HADH, FAH, SPR, MAT1A, ACADM, DPYD, GALT, SLC25A13, TSHB, GBA1, ATP8B1, GALE, GALNS, MT-ND5, GHRHR, ARG1, TPO, DUOX2, CPT1A, MCCC1, G6PC1, PAX8, OAT, HMGCS2, BCKDHA, BCL11B, GLA, ATP7B, RAG1, ABCD1, RB1, PTS, NAGS, CBS, HLCS, MMACHC, DBT, UGT1A1, THRA, SMN1, CYP27B1, AGL, BTK, ACAT1, QDPR, PCCB, HADHB, ETFB, HBB, SMPD1, HSD3B7, CPT2, MMAB, PHEX, HPD, ETFA, ACADS, PMM2, MMUT, ASS1, WAS, GALC, IVD, SLC26A4, IL7R, SLC22A5, CPS1, NUDT15, ADA, MTR, TSHR, ABCG5, F9, DUOXA2, MMADHC, GH1, WT1, MTHFR, NPC1, SLC37A4, MMAA, AUH, CYBB, PCCA, HCFC1, GALK1, GCH1, RAG2, SLC25A20, BCKDHB, ETHE1, HADHA, ABCD4
Column: medi-103-e41064-s001.xlsx-S2-Unnamed_1

Genes (61): ABCG5, SLC26A4, RAG1, NPC1, AGL, HMGCS2, HLCS, CBS, MCCC1, IL7R, PMM2, GJB3, GAA, FAH, BTD, AUH, ETFA, ABCG8, PCCA, SLC25A15, UGT1A1, MMUT, MMACHC, DPYD, DUOXA2, ACADSB, DUOX2, G6PD, SLC25A13, MCCC2, G6PC1, ACADS, ASS1, MAT1A, GBA1, PAH, ALDOB, ACADM, MMAB, GALC, ACAT1, NAGLU, ASL, ATP7B, HBB, TPMT, GJB2, SLC22A5, PTS, ACADVL, PCCB, QDPR, ETFDH, GCDH, SMPD1, TAT, BCKDHA, NPC2, TPO, DLD, SLC25A20
Column: medi-103-e41064-s001.xlsx-S3-sTable_3_mutation_information_detected_using_panel_in_Ningxia

Genes (58): BTD, SMPD1, PCCB, NPC2, GJB3, SLC22A5, SLC25A1, NPC1, BCKDHA, HMGCS2, DUOXA2, GAA, MCCC1, FAH, PCCA, ABCG8, ABCG5, MMUT, IL7R, ATP7B, ETFA, PAH, CBS, PTS, AUH, SLC26A4, ACAD8, ASL, GJB2, QDPR, MMAB, HBB, SLC25A20, NAGLU, TAT, ACAT1, G6PD, DUOX2, ALDOB, ACADM, ACADS, MAT1A, HLCS, TPO, DPYD, MMACHC, PMM2, GCDH, ACADSB, MCCC2, G6PC1, RAG1, ACADVL, SLC25A15, UGT1A1, TPMT, ETFDH, AGL
Column: medi-103-e41064-s001.xlsx-S4-sTable_4_The_mutation_spectrum_of_population_detected_by_panel_in_Ningxia_region

Paper: PMC11688042
